Source: Rummagene, which extracts columns of genes from supplementary tables. Genes are given as human symbols even where the study used another organism, and not in the table's order.

Genes (20): KLRB1 CTLA4 ICOS CCR5 CD5 CD28 B3GAT1 CD8A CD38 PECAM1 CXCR5 CCR4 CCR6 PTPRC CD4 CD27 CD44 IL7R ENTPD1 CXCR3
Column: 41598_2020_Article_77433.nxml--Marker
Caption: The **2**  Correlation of the virus reservoir with CyTOF markers´ expression on CD8 + and CD4 + T cells isolated from patients starting ART at the acute and chronic phase of infectionEArhoCCR4CCR5CCR6CD127CD161CD27CD28CD31CD38CD39CD4CD3CD44CD45CD45RACD5CD57CD8CTLA-4CXCR3CXCR5HLA-DRICOSKi-67PD-1TCRab

Paper: PMC7686502
